Paper: PMC10022812
Gene lists read by software from the paper's tables and supplementary files (Rummagene). Names were converted to human gene symbols, whatever the organism studied; row order is not kept.

Column: pone.0283118.s002.xlsx-S1_Table-S1_Table_Forward_and_reverse_primer_sequences_used_for_quantitative_Real-Time_PCR_analysis_of_BeWo_cell_syncytialization_and_mRNA_microarray_validation
Caption: S1 Table in **S2 File**  S1–S6 Tables.(XLSX)  Click here for additional data file
Genes (12): GPAT2 OVOL1 CYP2F1 HK2 ACTB HSD11B2 LAP3 APOO SLC27A2 RPS6KA5 PSMB6 ACSL1

Column: pone.0283118.s002.xlsx-S3_Table-S3_Table_Summary_of_Differentially_expressed_genes_in_HG-cultured_BeWo_CT_cell
Caption: S1 Table in **S2 File**  S1–S6 Tables.(XLSX)  Click here for additional data file
Genes (186): CCND3 RECK MPEG1 LYLDT1 TSSK6 ASPHD2 GPR155 DHRS7C MICU2 GATM LAP3 MAP1LC3A CLCA2 YARS1 HIVEP2 PTPN2 FOXP1 PLEKHA6 XRCC5 ATP10D CYP2F1 EVA1C PTGS1 APBB2 OCRL OLFM2 HSP90B1 OR5D13 NRP1 OR5F1 HEY1 APOO ELOA2 ANXA8 OR1D4 GABRB1 ACOXL DNAAF19 MYO1D SCGB3A2 NEUROD4 AP5Z1 TMCO2 HOXD13 AKR1D1 FBXO32 OGFRL1 CPE SENP5 MSN HMBS LRRC55 ARHGDIG OR52E6 ABCC2 ADGRL4 KLHL35 AFG2A CACFD1 DEPDC4 HHLA1 VPS37A BLNK PTK2 CYP3A43 SMIM8 CCL22 PER2 TBX15 MAP3K21 PPM1M OMG TBKBP1 ANKRD31 CATIP SLC27A2 AK5 ASPG IKBKB NECAB1 ZC3H12C SPN ITGB2 BAG1 CYP3A7 FBXO15 ZNF382 BIVM GRM7 DCLRE1B MAPRE2 PLBD1 ZNF784 TAS2R5 ADAMTS13 SIGLEC14 MPZL2 GDPD4 MAST1 TIMD4 ERAP1 GPAT2 ARPP21 GOLGA6L9 HIGD1C CCBE1 ZNF536 MAGEB16 SCRIB DBX2 RNF144B LEUTX DGKG RPS6KA5 ACRBP CAPN6 DENND1C SPMAP2L SYN1 TNFRSF11A ZNF200 PNOC POGZ SLC38A8 TNNI1 OCSTAMP OGA PPP1R14D ZP1 ZNF343 TENM1 SLC38A11 PRAMEF18 SIGLEC12 TREML2 LIPF HSD11B2 TLN2 RBP3 DKK1 ARHGAP24 ACSL1 GALNTL5 KLHL3 FMO1 PRAM1 GABRQ TNFSF4 ITGA4 OR10W1 ERVMER34-1 PRRG4 OIT3 SYCP3 PCDHB6 LARP7 LPXN PAGE5 PLXNA3 ACP4 CSN1S1 PROZ GAPT NPPB COL9A1 GRIN2C PIK3R5 IL37 CABP2 OR8H2 HK2 PCDHB13 LRRTM1 KRABD2 ITGAM IL6 ZNF211 AMN1 ATXN2L ZKSCAN7 ADRA1B ZNF660 TRPC4 PBLD CA5A SWT1
